Source: Rummagene, which extracts columns of genes from supplementary tables. Genes are given as human symbols even where the study used another organism, and not in the table's order.

Genes (11): PRKACA PGR HMOX1 NR3C1 JUN NOS2 PTGS2 NOS3 SLC6A4 CASP3 HSP90AA1
Column: fmed-11-1492383.nxml-Table_5-Target

Paper: PMC11835924
